Source: Rummagene, which extracts columns of genes from supplementary tables. Genes are given as human symbols even where the study used another organism, and not in the table's order.

Genes (1665): SLC2A4RG, SMARCC1, SYNDIG1, CLTC, SH2D2A, ARID3A, RNF128, BCL2, MIMS1, TNS3, DAB2IP, FAM117A, JOSD1, GAB1, CNIH1, SEH1L, MBD5, WAPL, EFNB1, CDH11, MTMR12, GAN, SUCLG2, SLC39A10, PPP4R1, RBM12, ITPKB, ZER1, TTC19, M6PR, ZC3H12A, EFCAB14, NPAS2, ZNF354A, ABHD6, BCL6, MAP3K3, FRMD4A, SCD, PSKH1, USP15, TMEM263, ZFPM2, C1GALT1, NIBAN2, ASCC2, SLC5A10, PTBP3, IGFBP3, WTAP, ACTG1, DGCR2, TESK1, STYX, RDX, ARHGAP18, TPP2, PJA2, SP1, CCNJ, MYRF, PWWP3B, PREX1, VAMP8, CARD10, FOXC1, ATP7A, NR1H3, ABCD1, CBFA2T3, ELF4, PARP1, AEBP2, TMEM87B, RAB1B, UBR3, SLC35B2, ANXA4, PACS1, UHRF2, LAMP1, HARS2, ATP6V1G1, TSC22D3, ZNF580, FLOT2, FEM1C, ZC3H7B, ABHD4, SZRD1, SELENOI, HOXA1, ADPGK, ZDHHC20, SMAD6, RB1, TSG101, UBE2R2, PIP4P1, ITGB3BP, SIX4, SERTAD2, SUMF1, SACK1D, UBE2V2, SLC9A6, DGKZ, TMEM74B, SHTN1, PGRMC1, CCDC47, NFYA, MYNN, GNPTAB, ZFYVE21, STK40, VANGL1, NKX6-1, PIP4P2, ERP44, PLIN3, ATAD2, PARP16, PTBP1, PRKACB, USP1, FMNL2, SDC4, NUTF2, SCAMP3, ENC1, SNAP25, ALDOA, DLGAP2, GMFB, SS18L1, PSMC6, RAD17, XIAP, CHRM2, CTNS, BTBD10, RBMS1, TMEM129, STARD3NL, FOXJ2, TMEM168, DYNLT5, CCNF, SASH1, IRF1, PHAF1, METAP1, PPP1CB, SPTBN2, OSBPL11, TTL, ZYX, CFAP45, BCR, ZNF687, TLK1, KCTD2, KCTD1, EIF4G1, RRBP1, ISL1, ATG9A, KDM2B, MYCN, MAP3K11, RRAS, CPEB3, ZNF367, FASN, MBTPS1, STC1, SIAH1, ARF3, EIF4B, KCTD8, SGCZ, RARG, TOB1, ARID4A, HBP1, LHX6, NABP1, DLL1, PAFAH1B2, WBP11, HIF1A, ADAMTS5, ADRB2, ARHGAP20, TNKS2, EGR3, ATMIN, GRK6, COL12A1, DUSP8, JPT1, SRSF9, RNF38, SLC40A1, XKR8, NRIP1, MAPK14, SOCS6, SH3PXD2A, WT1, SH3BP5, GNA13, RPS21, GALNT7, PIGA, COL4A1, MIPOL1, TUT4, RIMS3, FAM135A, XK, RNF7, INTS6, MAP3K4, RAB11FIP1, HAS2, EMSY, SYDE1, AGFG1, MLEC, TRIP10, UCN2, LCLAT1, TECPR2, AKT1S1, TRIM2, GGA3, LONRF1, PGRMC2, TMEM109, NAA15, HNRNPU, NKAPD1, RAVER2, BPTF, RGL1, VGLL4, MFAP3L, PRRG1, GRHL1, CAMTA2, MAPK6, SLC12A8, TEX261, MAL2, VASP, GPATCH3, ESRRA, RNF11, CD164, ZNF148, ADAM12, RAB35, FOXJ3, PDGFB, ELL2, PDCD6, ADCY3, RAP2C, TMEM50B, SUZ12, CIAO2A, CDC14B, UXS1, MYH9, SGPP1, YWHAZ, GAS2L1, SOX9, ACTA1, SLC1A4, KCTD17, ACSL1, MAP7, CHAC1, CREB1, GCH1, COPS7B, PMP2, BCL2L2, G0S2, ARG2, SMAP2, ADAM15, PCMT1, RAB6A, ZBTB10, RAB27A, PTBP2, RBM24, HTRA1, NUP35, HABP4, GRAMD2B, SLC35A4, ZBTB18, CPNE8, YWHAG, DHX33, VPS37B, SNX15, HECA, SPRYD3, ZCCHC2, KCNJ10, ELOVL5, MEIS2, EFNB2, TOB2, DUSP2, POU3F2, SOCS5, SOX1, RABGEF1, LEPROTL1, NDC1, APP, YWHAQ, CALU, GRSF1, SIDT2, MEIS1, RNH1, GAS2, BACH2, E2F7, FLOT1, CEP57, ZBTB44, ETNK2, AQP11, SERBP1, CPLX2, ARFGAP2, TLNRD1, TENT2, MTMR6, AP3B1, NOTCH1, LIN28B, USP46, SPRED2, BAHD1, MYLIP, AIF1L, GOLM2, FRMD4B, TTLL4, REEP1, CBARP, EPHA4, SINHCAF, TLCD3A, PPP2R5E, RIC8B, CAST, YTHDF3, NTN4, TOR3A, PUDP, IGF2BP2, CCNE2, ADAR, COPS7A, BCAN, DSTYK, ZNF236, SENP5, LRRC8A, MAPK7, DACH1, CCDC6, HPS5, AKAP11, MAP3K12, LINGO1, RNF138, CPEB4, IFT20, GATM, GUCD1, PBX3, BCO1, KRTAP4-4, LMNA, PTPN12, RNF130, FAM199X, VPS25, DDX17, KCNJ3, MICAL2, LPCAT3, RAPGEF1, BCL11B, USP3, HOXD1, SMAD7, RAP1GAP, MET, PEX5, RTN3, LIF, ANO6, MMD, ANKRD9, DUSP16, HMGB3, TEAD3, RHOA, CYP26B1, LRCH2, FNDC3B, TMEM87A, KRAS, CHD1, NPTN, PDXK, ARCN1, KIF23, POLR3F, OXSR1, MAP3K7, KLHL26, POFUT3, CHSY1, LUC7L2, ZNF622, PTER, CAPN2, RPS6KA3, CIC, USP14, PHTF2, FASTKD5, FRY, BICRAL, ADRA2A, EIF4G2, FNBP1L, SEMA6D, ZBTB4, SLC22A5, ARL8B, RALA, TUSC2, NAGK, DMXL1, VPS37C, DCTN4, TMCC3, MGAT2, KCNIP1, TP53INP1, DPF2, SLITRK3, MOB1B, TGIF2, ARFGEF3, STK25, PHF19, CXCL8, LMAN2L, EML4, AGO1, GYG2, MCL1, FMR1, TBC1D25, KLF9, NPLOC4, SLC4A4, ARHGAP1, TCF3, EGLN2, ICMT, CDC34, PCDHA2, BOD1L1, AK3, PPM1D, QKI, NRAS, NR3C1, PHIP, SIPA1L3, EIF4E, CTCF, PPP1R15B, SLK, CCDC28A, GPD2, SIRT1, KLF4, RAP1B, AMOTL2, HMGA1, ARL5A, NBPF3, ZNF644, LRP12, GHR, RAB40C, PGAP4, MSI1, ACTN4, MAP3K5, PHACTR2, SLC37A3, AHR, CASC3, KATNA1, WDTC1, CLDN12, SLC25A22, KIAA0513, CBLN4, PPP4R3A, TMC7, TFEB, FERMT2, SCMH1, COL15A1, KANK4, MTPN, CORO2B, RAB11A, OGT, AKTIP, DDX5, RASD1, EN2, POGZ, LIMK1, SNAP23, UNC5A, USP6, GABPB2, SLC44A2, AKIRIN2, NPAT, CHIC2, CDYL, PTEN, ANGEL1, ACAP2, NAA25, RAB22A, ARHGEF3, LAMP2, CDV3, FAM53B, NXPH1, GDF1, NEXN, MGLL, JAG1, FCHSD2, ANXA7, PLA2G15, BTBD3, TUT1, FBXO21, FBXL3, EP300, SLC71A2, GLI3, USP48, VCL, RBBP6, PIK3CA, SLC25A24, SCOC, CEP120, GNAI2, RNF20, PPP1CA, NFATC3, SLC30A4, XPO6, HOXA10, LATS2, DNAJB6, KDM3A, ARMC1, PKP4, KIF2A, YES1, PABPC4, SLC44A1, NOL9, PDK4, SDCBP, IGDCC4, TARBP2, ADGRA2, PPP3R1, ATP6V1B2, KLF13, GRM7, RPS6KA5, SLC4A7, CBX1, ARF4, PPTC7, YIPF6, ELOVL1, SERP1, RAI14, ASF1A, CAPN6, KLHL2, LDB2, RAPGEFL1, MAP3K9, SP2, NETO2, HNRNPDL, FURIN, TMSB10, SRXN1, IQGAP1, BCL9, PAK1, VSNL1, ISOC1, LUZP1, HSF5, MAP2K3, RAB10, COTL1, SP8, SNX4, TWF1, ABCB9, CRKL, MAPK1IP1L, EMD, CHPT1, ATXN1, DCLK1, MOB4, PTTG1IP, CDCA4, NDFIP1, KIF1C, DDHD1, CASP2, RAB11FIP2, PLAGL1, PAK5, CSTF3, LARP4, IRS4, SCHIP1, RPUSD2, CALM1, MAT2B, NPTX1, CARM1, NANOS1, RANBP10, PTGFRN, UBE2B, MYO10, CCND1, OSBPL10, KRT19, ARHGAP26, DLC1, CELSR3, HOXB7, NME6, NIPA1, MEOX2, EMC7, PLS1, SLC29A1, CMPK1, LITAF, EGR1, GPR137B, FBXW7, CTDSPL2, VDAC3, WDR44, NRN1, SOX11, MACF1, MPP2, FBXL5, SLC20A1, JUND, REPIN1, POLDIP2, EEIG1, PEX5L, CCNT2, CORO1B, POGK, ENTPD7, KLF6, FAIM, ARL5B, MORF4L1, RBM6, RNF4, CEBPG, UHMK1, AP3S1, SUMO3, MED8, MAP3K1, LRFN4, ZSWIM3, PSME3, ZNF281, HIGD1A, SLC39A9, RETREG2, ZXDB, NFE2L1, FOXN3, SERTAD4, KDM1B, TMEM184B, E2F1, INO80, KCNC2, RASGEF1A, CDK17, USP24, CLOCK, SRSF6, PEX13, SATB2, WDR6, SYT3, CCNG2, TSC22D2, OLFM3, ENTREP3, RWDD4, TMED1, SMAD5, NUP58, ZHX1, CACUL1, PPM1E, PTGES3, ARHGDIA, ZHX2, MEA1, ZFAND3, UNKL, BIN3, FAM81A, WDFY1, ELK3, STAT3, MTF2, NEDD4L, OSR1, TENT5C, KIF1B, NOL4L, RIC1, PHLPP2, CPEB2, CREBL2, LDLR, ZFP91, PKD2, EZH1, ELOVL2, SLC38A12, MEF2D, GRAMD1A, CPA4, RASGEF1B, PGM2L1, ASIC1, BRD1, SIGMAR1, ORMDL3, MYB, HERPUD2, NHSL3, STK33, MYBL1, LIMD1, NCOA3, PGBD5, SLC16A1, PTPRM, HK1, DNM1L, HECTD1, FAM13C, AXL, GPR22, TSPAN5, LRRC57, TAB3, DYNC1LI2, NBL1, P4HA1, CLIP4, GNPNAT1, VPS26A, ACSBG1, FOXP1, MSN, JARID2, FAM177A1, TIMP3, MIDEAS, PPP6C, CLDN11, TMEM134, MPC1, DDHD2, NEK4, MATR3, FAM167A, SLC71A1, ERLIN1, PLEKHG6, DOT1L, PIP5K1A, TPD52, PBX2, PRDM12, OTUD4, RREB1, CREB5, CNN1, GCN1, TRAPPC3, HIRA, MTF1, CNOT6, NAB1, MKRN1, TRHDE, TRPS1, CAP1, MASTL, SLC35F5, ANP32B, SLC31A2, SLC27A4, EEF2K, DGKB, SLC30A3, ATP6V1A, TSPAN4, RNF6, ESRP1, SRPK1, ZDHHC8, PTPRO, SOX4, SSX2IP, CDK4, ELOF1, ARL4A, ATP1B1, OSBP, LHX2, PICALM, KIF21A, MAP2K4, ATG14, CBFB, PPP1R14D, UBE2W, PLEKHH1, RPIA, RTL3, MKNK2, STRIP2, KPNA2, VDAC2, TAOK1, SLC35G2, RTF1, STIM1, MTX1, RAB14, IQSEC1, IQGAP3, SGSM2, CDC37L1, APH1A, RPS6KA4, ACSL4, ERC2, DDX3X, BAHCC1, TUBG1, ARFGEF1, ALCAM, MTDH, E2F6, SMARCE1, DCLRE1B, ZC3H6, HMGA2, CDON, SPCS2, ACVR1C, BTG1, KIAA1217, FOXO4, SRSF2, PLOD1, PAFAH1B1, ARID4B, MTMR3, FBXL12, ZNF25, GOLGA1, SPG21, TAGLN2, DESI2, PRKACA, USP38, BMPR2, SRM, GNPDA2, CDK6, FBXO34, CDC27, RDH11, PKIA, PHF6, GAS1, IPO5, TAF15, SLC25A1, SENP1, CTDSPL, DPP10, ZBTB7A, GNAO1, TFAP4, OTUD1, DAGLA, IGSF10, ZBTB39, SPTLC1, SLBP, NFIB, XPO4, ULK1, KLHL15, OSBPL3, FCHO2, RELN, TNFAIP1, CIB2, ARHGAP12, TRPM6, CHD5, RAPGEF2, CCND2, NKD1, EIF5A2, PTMS, GOLPH3, MXI1, TRIM36, AGFG2, LYPLA2, GLTP, WEE1, RNPEPL1, NKIRAS1, EXTL2, B3GAT3, C1QL3, CORO1C, HMGXB4, PPRC1, TEAD1, LPP, MTA2, EGR2, CELSR2, OPA1, LASP1, TGFBR1, PRKD1, BZW1, ADGRL3, COL1A2, ADGRB3, SPRY4, SACS, MAP1A, MECP2, ELL, LOXL3, USP12, CEMIP2, POU4F2, ZBED4, STX17, PMM1, XPO5, SART3, AKAP13, DNAJC1, PKNOX1, SYVN1, SLC43A2, SPRY1, TIPRL, XRN1, CDS2, ADAMTS18, MYORG, CNR1, FNTB, RRM2, WWP1, ESRRG, FGF2, CPD, PLOD2, PIK3C2A, TMEM245, HMGCR, CERS2, CILK1, RBFOX2, HACD3, CHD4, CTTNBP2NL, PAQR8, GLT8D1, SLC2A14, MYO1F, ZFYVE9, TMCC1, DUSP6, ETF1, SOX13, LRP6, ATP1B3, CNOT12, CERS6, UBP1, TFAP2A, SESN1, NAMPT, DOCK11, B4GALT1, CDKN1A, DCAF8, DMP1, TMEFF2, G6PD, UBR5, BMI1, BCL2L1, RAB6C, SLC2A3, TMED5, DIPK2A, TDG, INPP5A, FBXL19, DAZAP2, VEZF1, ZBTB5, EGLN3, TMEM65, PLEKHO2, HECTD2, RBM15B, ZFAND4, KDELR2, MOCS1, SPRY2, HMBOX1, NCS1, BTRC, WASHC4, CASKIN1, FOXG1, AVEN, TCERG1, STXBP3, CERCAM, PCYOX1, PLEKHO1, SDC2, ERF, ANKRD29, PROSER1, INHBB, NT5M, SLC31A1, FGD6, LDLRAP1, PDE4B, DOLPP1, AP3M1, FA2H, CHAF1A, TOPORS, SNAI2, EVI5L, ZFHX4, ARL2, RNF40, NR4A2, RNGTT, F3, RBL1, MAP4K2, CAMK2N1, CFL2, SPRED1, KDM2A, MYCBP, MAPRE3, SOCS4, TRAPPC1, PPP1R11, FGFR2, BDNF, ATG4B, ANP32A, EZH2, RBFOX1, EIF3A, PNN, PALLD, NCOA5, DMD, TMED8, LPGAT1, ARAF, GRHL2, SHKBP1, ILF3, UST, MYO1C, LBH, CSNK1G2, DPYSL4, SLC30A1, ERN1, CC2D1B, DCUN1D3, MYO9B, MTFR1L, SREBF1, C5orf24, THBS1, SYT11, NBPF15, MGAT5B, DUSP9, PAN3, ADAM9, B4GALT2, CTDSP2, MOV10, SIDT1, TARDBP, GNB5, SUPT16H, TAL1, P4HA2, ARRDC3, RELA, HIPK1, SETD3, KIF3B, NAP1L5, PLSCR3, RUNX1T1, BNIP2, BCL11A, GNG5, KCNN4, RNF44, KLHL17, PCDHA6, AVL9, ITPR3, E2F3, DIXDC1, SALL3, RAB11FIP4, CHMP7, PAX3, PCDH9, SUCO, PEA15, DCAF12L1, ASB1, SEMA4F, GDPD1, TAF5, MID1IP1, AHRR, MAPRE1, CRY2, RNF111, FUT8, HMGB1, LMNB1, USP37, ADISSP, SLC35G1, RBL2, IFIT5, ZDHHC23, BMP6, ARHGAP24, HOXA9, LRRC1, CCDC117, PKD1L3, TCF7, DHCR24, MIDN, LAPTM4A, PIF1, P2RX4, CAV1, PURB, ZXDA, CUL3, MAP4K3, GALE, VCF1, STX18, KIAA1958, NAV3, ADM, RXRA, TANC1, LPIN2, CTDSP1, RANBP2, PTPN1, MEF2A, LRRFIP2, NUP210, ZCCHC24, CUEDC1, PHF8, EYA4, AFG1L, PRPS1, ZNRF2, ATG16L1, PCSK6, MCFD2, RRP1B, SAR1B, SLC41A2, SMARCAD1, FOXN2, KIF5B, ITGB8, GIT1, IGF2R, ZMPSTE24, DICER1, THY1, MED13, PPARGC1A, COL24A1, PPIB, BAMBI, TMEM64, ZNF219, PAF1, SEC62, PYM1, SEMA3D, HCN3, TNFRSF21, NRBP1, BTF3, EAF1, VTI1B, SURF4, MXD4, PLEKHM1, HDAC4, RFX1, SMCO4, LARP1, GRIA2, NDRG1, CTNND1, PLD5, TFDP2, CHMP2B, ATL2, ARPP19, RAPGEF6, GBF1, VPS4A, PIM1, CRIM1, C9orf40, GOLGA7, UBE2V1, ZNF652, TBP, DPYSL2, FAM120A, ATXN7L2, PLAGL2, ANTXR2, LARP4B, CALD1, MAT2A, TBC1D9B, CHD9, PDCD4, EPC1, EI24, BCAT2, RAP2A, PTPRU, RHOC, BTG3, NOTCH2, TNFRSF25, SYPL1, MEX3C, COL1A1, GPM6A, CEP350, GGA1, HOXA13, LY6E, OCRL, FAM76A, ACVR2A, DUSP1, PDGFRA, TIAM1, SERINC2, NSD2, WNT3A, CX3CL1, HELZ, MYF5, CA10, ELF5, ZKSCAN1, KLHL42, KBTBD4, SUGT1, MAD2L1BP, HTR2C, PALD1, ARID1A, NXT2, ACTB, RASSF5, ABR, SNX16, CLCN3, NCEH1, NR1D2, ZDHHC7, MAP3K2, SIPA1L2, WBP1L, RGMA, BACE1, DYNC1LI1, EIF3J, SGK1, PRR3, RRAGD, TPD52L2, RPS6KA1, INTS2, MAP3K14, PCDH17, EDEM3, SMURF2, LPIN1, PIEZO1, GIT2, FJX1, ZNF217, E2F5, SLMAP, BICD2, NUP98, CDK14, FASTK, YY1, ZZZ3, PPP1R13L, PHC2, LRRC75A, NPPC, SYNC, MLLT3, MORC4, MAP2K1, TXNIP, FOXQ1, ANKRD13C, STX6, TARBP1, PTPN9, CCSER2, TUBB6, SRSF7, CALCR, ATP11A, PLCXD3, CDK18, ROCK2, CCSAP, ETS1, H3-3B, BSCL2, DHX15, TMEM127, LGR4, FKBP8, SLC16A9, BCL2L11, PLEKHA1, ATXN7L3, LIMA1, LCOR, ZRANB2, CALM2, PPM1F, POLQ, RYBP, VAMP3, GOLT1B, SLCO5A1, SNIP1, COX7A2L, CGN, AKIRIN1, MPZL1, ZFR2, MYADM, PDCD10, SSH2, PIK3R1, ALG2, CACFD1, TSPAN18, YWHAH, PRRX1, UBE2Q1, FAM219A, DNAJA2, ZFYVE26, PURA, WASF1, BNC2, DLX5, BLCAP, FOXA1, SEMA6A, RPS6KB1, EDC3, SLC5A6, SLC35A1, KATNBL1, CEP97, GIPC1, DYRK1A, PHF1, WAC, ARHGEF10, SKP2, L3MBTL3, SORD, PRDM4, MLLT10, PTPRN, ARHGEF18, FAM222B, ZCCHC17, MAPK4, TBC1D14, JADE3, LAMC1, ELMOD1, KPNA4, FBXO38, SON, NME4, MECOM, SEC61A1, ABCC4, DERL2, UBE4B, RARB, NR2F2, PFN2, PODXL, CDC25A, CHEK1, CNTNAP2, EPHB4, SLC9A1, PEG3, LEF1, SMURF1, SLC12A2, GLCCI1, BCAS1, WDR37, SLC25A25, NUAK2, HOXC8, RAB1A, RNF41, UBE2Q2, AUH, LYST, STX1A, DEDD, CHL1, GOSR1, YOD1, ENPP5, DTX2, BAZ2A, SERTAD3, SLC25A20, REV3L, PLAG1, WIPI2, APBB2, TMED4, MYC, SYT1, RHOG, CHORDC1, GLCE, PRDM2, RFFL, PAPOLG, EREG, SRPX, RECK, UBL3, NCOR2, B4GALT6, F2RL2, POM121, UBXN10, DCPH1, COIL, TOE1, KLF12, PLEKHA3, COL5A3, ATP2A2, OSMR, ADIPOR2, DIP2B, ATP1A2, LRRFIP1, GALNT1, CRELD1, MVB12B, ZNFX1, FBXO33, ANXA2, CYRIB, SUV39H1, VAT1, CCNJL, PTPN3, RALGPS2, TAB2, GGA2, ABCB6, CSNK1D, CHD7, NCKIPSD, SCAMP2, FBXO30, UBE3C, CAMTA1, NAP1L1, NR4A3, AP2S1, ACTR1A, KLC2, BLOC1S6, VAMP2, FNDC3A, DPP3, ROCK1, DPY19L3, ANXA5, SRP54, BTAF1, KDSR, USP25, GPR158, STK39, ZEB2, TUBB2B, TBC1D15, SLC20A2, CCNE1, SNX6, TP53INP2, DNAJC13, LIN7C, CNN3, ZNF581, SUN2, C1orf198, PHLDA3, TTC17, AHCYL1, DLG3, F11R, NDST1, SSR1, NGF, AMPD3, LDHA, NDEL1, SHOX2, SLC35F3, BTG2, SLC16A14, BRPF3, RAB11FIP5, OSBPL8, RAB21, CAMSAP2, IRF2
Column: gkp638v2_nar-00541-s-2009-File011.csv--target
Caption: [Supplementary Data]

Paper: PMC2764428
